Paper: PMC7786983
Source: Rummagene, which extracts columns of genes from supplementary tables. Genes are given as human symbols even where the study used another organism, and not in the table's order.

Column: 12882_2020_Article_2207.nxml--Target_gene
Caption: well as genes that are associated with extrarenal phenotypes such as liver cysts (Table **2**)  Coverage of cystogenesis-related targeted gene panelAHI1ALG8ARL13BATF6BATXN3AVPAVPR2C5ORF42CAPN2CC2D2ACEP120CEP164CEP290COL4A1COL4A3COL4A4COL4A5CSPP1CYS1DNAJB11DYNC2H1EDEM3EYA1FAN1GANABGLIS2GLIS3HNF1BHSP90AA1HSPA6HYOU1IFT140IFT172IFT80IFT88INPP5EINVSIQCB1KIAA0586LRP5MKS1MUC1NEK1NEK8NGLY1NPHP3NPHP4OFD1PARK2PAX2PKD1PKD2PKHD1PMM2PRKCSHRENRPGRIP1LSDCCAG8SEC24BSEC24CSEC24DSEC31ASEC31BSEC61A1SEC61A2SEC61BSEC62SEC63TCTN2TMEM216TMEM67TSC1TSC2TTC21BTXNDC5UBE4BUGGT1UGGT2UMODVHLWDR19WDR34WDR35WDR60WFS1XBP1
Genes (85): PRKN, TSC2, NPHP4, MKS1, REN, AHI1, INVS, TMEM216, WDR35, SEC24D, PKD2, CAPN2, DNAJB11, MUC1, IFT88, SEC61A2, KIAA0586, CC2D2A, OFD1, LRP5, PAX2, IFT172, SEC62, COL4A4, COL4A1, NGLY1, CEP164, COL4A5, PKD1, NEK1, IQCB1, CEP290, SDCCAG8, SEC31A, DYNC2I2, HSP90AA1, TSC1, UMOD, CSPP1, SEC24C, SEC61A1, TTC21B, GLIS3, FAN1, NEK8, UGGT2, ATF6B, HYOU1, IFT80, SEC63, SEC61B, ATXN3, COL4A3, UGGT1, PMM2, EYA1, VHL, TXNDC5, DYNC2H1, TCTN2, XBP1, PKHD1, HSPA6, SEC24B, AVPR2, DYNC2I1, CEP120, CYS1, HNF1B, INPP5E, ARL13B, WFS1, WDR19, IFT140, TMEM67, UBE4B, EDEM3, GANAB, NPHP3, AVP, RPGRIP1L, SEC31B, GLIS2, PRKCSH, ALG8
